Paper: PMC8751314 (part 1 of 2)
Source: Rummagene, which extracts columns of genes from supplementary tables. Genes are given as human symbols even where the study used another organism, and not in the table's order.

Column: 13024_2021_510_MOESM2_ESM.xlsx-Up_Regulated-Gene_Symbol
Caption: Additional file 2: Table S1. Up-regulated genes in control miMNs after edaravone treatment
Genes (2179): DNAJC3, PLEKHD1, SERPINH1, NEFL, ITGB8, HES1, GPR143, NR4A3, MYB, RCAN3, MEOX2, ATP1A2, CYP1A1, RASAL2, HIF3A, CYSRT1, PRDX4, GPX3, POU4F3, FERMT1, ADAM15, ZNF100, ARHGAP32, TOX2, CCSER1, RBM20, MAP1A, KIF23, ZNF697, PTPRH, IRX6, ABAT, AFF3, PLAAT3, CDKN3, RAD51, FSD1L, SCRG1, NEBL, EPHB2, ZSCAN10, ARHGEF12, SLC12A6, THRB, PREX2, METRNL, KIF20B, ERBB4, HHIPL1, RAB30, DSC2, ATP2A3, RELB, PIK3C3, KCTD12, HTRA1, AR, ZC3HAV1L, RAB22A, AURKB, SLC6A5, CYP46A1, TRAF6, MKI67, FBN1, CDC42BPA, ZNF490, USP9X, RAB3B, MEGF6, INO80D, MLH3, CACNA1D, FABP3, ZNF469, PTGIS, RIGI, ITPR2, EML6, TSHZ2, CBFA2T2, NPM2, MCM10, FSTL5, ZFP82, FBXO5, AATF, TMEM164, DSCC1, FN1, CPNE4, RGS2, TMPPE, SLF1, BPNT2, ATP1B3, FAT1, TULP4, ADGRV1, CPLANE2, AKR1C2, TET1, RAG1, TTC39C, SOCS7, TRHDE, ZNF891, ECT2L, CEP55, DESI2, DDB2, LRRN4, PCDHA2, TRIM33, TAF4B, AMMECR1, AIFM2, ADCY1, TMEM205, JAKMIP1, CACNA1I, GPR37, DIAPH2, PTPRJ, APOB, ARHGEF17, ACP2, DLGAP5, LTB4R2, CDK18, PROX1, DOCK9, NUP93, SLC10A5, CASK, SIX3, BORA, NUP210, UBR3, MKNK2, RCN3, TENT5B, ZNF695, TCP11L2, SGO1, TMEM38B, ALPL, DRC2, LYNX1, TUNAR, APOLD1, PRR11, TMEM132E, MN1, ZSCAN20, REPS2, TANGO6, HASPIN, ZNF510, ZFP42, FGFR3, PDE1B, GLRB, STYK1, ARK2N, ITPKB, MPP1, TNFRSF11A, NECTIN1, SV2B, PPP1R12B, PLXNA2, MAN1A2, NUCB2, NOC3L, DNAJC22, DCAF17, APLN, HYDIN, CGNL1, TMEM130, PLS3, NLGN4X, ZNF185, RASGRF2, SLC40A1, KCNIP1, ZNF641, KCNA3, FNIP2, CACNA2D2, PTTG1, COL1A1, KCNC1, CD8A, IL1RAP, RABGAP1L, OIT3, WLS, APOE, NOVA2, PWWP2B, PIGM, BTBD7, STEAP3, SMAD9, MLLT3, ZC2HC1C, GRM3, H2BC12, CIBAR1, RUMY2, ZNF730, TBC1D16, MXRA5, SVEP1, TLE3, EGFLAM, HEATR4, YIPF5, LMX1B, SERTM1, RADX, ELAPOR1, ACP6, NEXN, BTN3A1, SPINK5, CDH6, KLHL14, DNAH2, NMB, BMP2K, RAD54L2, HMCN2, BCAM, SYT16, SSH3, CCDC80, SYT3, RNF168, ST8SIA4, SLC32A1, LONRF2, ELL2, GNG4, MAN1C1, GABRG2, TNS3, PDE1C, TRIM22, SLC45A4, ERO1B, TSPAN2, FAM199X, CCNA2, JPH1, ARFGEF3, CENPN, DNAH10, CDH15, IPCEF1, S1PR2, TRPM3, SPATA31H1, TACR2, AFG2A, PSMD12, PLXNA1, DNAJC15, PXMP4, FRRS1L, FLRT1, F12, MYO16, ENPP2, PNPO, ESR1, CCDC85C, IDNK, NANP, PLEKHH1, MAST4, DTL, MEGF10, ARHGAP29, EDN3, RASSF8, LMBR1, USP53, FCRLB, GPI, COL1A2, CALHM5, TCEAL2, SMC2, CHAF1B, AJAP1, GPR50, FAM20A, PDZK1, CLEC2L, FBXO30, SLC16A9, WNT3, PAMR1, MMP17, KIF20A, PLPP2, EPHB4, KCNJ5, SLC35F1, ACSL4, IPO5, HEATR1, TTK, ADAT2, OPN5, CLDN9, ANKK1, CASQ1, GDF6, CRLF1, BMPER, TRIM44, PRICKLE1, SLC23A2, TMEM233, AQP5, GP1BA, WSCD2, TACC3, PTGER4, MDGA2, IRX4, NCR3LG1, ACTN2, ZNF713, PRELID3A, SLC29A1, NOP16, PTGR1, RASGEF1B, RNASET2, STRBP, ZNF558, ADPRH, KIAA1549, OSBPL10, KBTBD8, BAIAP2L1, SFXN4, PIR, ZNF19, SLIT3, SLC4A8, MDFIC, TFPI2, MRC2, PRR18, COBLL1, CORT, NPAS1, KCNK9, TXNRD3, VCL, CDCA8, ST6GAL2, TANC2, CFAP20DC, TTC39A, RGS9, PGM2L1, AGFG1, GAD2, COL27A1, HPCAL4, SCAMP1, GPATCH2, C6orf163, ME1, MYOF, BUB1, DIRAS2, HMGCLL1, MRPS30, KRT19, ADAT1, PLPP3, ECEL1, ALDH5A1, C2orf80, FZD3, XKR9, LANCL2, AKAP12, CORO2A, ZNF324B, BMP7, NLGN3, JAK3, ALPK3, COL4A6, CSMD2, NRTN, GJA1, COL9A1, SORL1, AGPAT3, PMP22, NLGN4Y, ZNF524, CRYM, SMAD2, GCLM, NRK, SPON1, VSIG10, SLC25A53, LRRTM3, IGFALS, ASPNAT, FANCD2, BFSP1, SESN3, CSRNP1, BBX, GABRR1, FHIP1A, CARD10, OTUD7B, SLITRK3, MAEL, SHBG, ATP9A, TRAM2, MALRD1, PRR19, MAP3K5, CHD8, SCN4A, GNPNAT1, DUSP5, AJUBA, TMX4, DORIP1, PLA2G12A, SUCLG2, TMEM132D, SLX4, EMX2, PCDHAC1, RETREG1, GLIPR1, AGO2, ATL3, JHY, TRIM14, SLCO4A1, TMC6, LRRN4CL, RBM15, FAM184B, RFLNB, SEC14L2, DOC2B, HCFC2, SMIM5, FBLN2, CLDN1, FUT9, VPS53, ATPAF2, RASL10A, ATG4A, DZIP1, HAPLN3, PEG10, ZNF175, KCNJ2, ZSCAN22, CRIPT, SLC16A8, ZNF24, GRB2, KLHL32, ITGA6, DHRS7B, PRPS2, ITGA1, ARHGAP18, EPCAM, MED12L, NTRK2, CASTOR2, BRINP2, OPRL1, TMEM187, NOTCH3, FEZF1, APBA1, ZXDA, GPR12, PDE2A, ZNF483, MATN2, SLC12A4, DRC3, RBBP5, TRPC5, TENM1, ZFPM2, LRP6, LRP2, GRAMD1B, SNED1, CDC20, CLDN4, LCAT, RAD51AP1, PRKCA, SPTBN2, NRSN1, CDKL2, TRIM5, SLC25A43, TMEM200B, SARDH, GREM1, ZNF805, CCDC149, HPSE, MCM2, KIF11, ZC3H12B, RASL11A, POFUT3, GPR22, GXYLT2, SLC13A5, DYDC2, PDLIM2, PCDH11Y, MPPED1, PRDM15, SLFNL1, CTPS2, MTCL1, KLHL26, TSC22D2, EIF1AX, EPHA10, SHB, CYBB, ITGAV, SLC12A2, MYBL1, RLIM, STEAP2, SLC4A10, CABLES1, LARP1B, MYOM1, CXCL5, FBXO25, GCK, MDN1, ATXN7, PTGER3, AXL, EXOSC6, CMBL, ARHGAP20, CHST9, FKBP5, IGSF21, BEND3, RXRG, AHNAK, USP51, STAG3, NEURL1B, INPP5F, CDC42EP3, CCDC169, CLN6, KLHL34, CDCA2, NFATC4, NOTCH1, MT-ATP6, MMP24, CD44, LAMB2, VSTM5, CRPPA, KIF15, CHRM3, CYP27A1, PSTPIP2, HUS1, MMP16, EYA1, LINGO2, ANKMY1, ADAMTS17, ZNF280D, SPIN3, SWAP70, DCUN1D3, AMIGO2, FBXO48, CD47, ZNF841, SYNJ2, RORA, TCP11L1, NEDD9, ACKR3, SLITRK4, PTPN4, TROAP, CSPG4, PALD1, NKX1-2, PRLR, BIRC5, CDYL2, PLCXD2, CDH23, GRAMD2A, KIAA1586, MFSD2A, GPLD1, PURB, ESRP1, TNRC6B, ERC1, KIF17, SLC47A2, SLC44A1, ULK4, ESCO1, TFAP2B, CXorf38, TNNI3, SLC35F5, TTYH1, MAP9, CCNB1, HELLS, H1-2, CNTNAP5, EXPH5, GLS2, DEPDC1, RAB11FIP4, SFXN3, SH3BGR, PSD4, CHAT, GTF2H5, ACBD7, ZNF451, ZNF382, LUZP2, RRP15, SMOC2, PDE8B, GOSR2, ATP8A2, FRAS1, POMK, RASL10B, TRIM13, SOWAHA, FZD9, CHST3, MYBL2, PCDH9, ZFP36L1, GPR180, MAMLD1, BAIAP2, USP34, C2CD2, CCDC6, NOL9, ABCB7, GNMT, EIF2S3, ATP2B1, HEYL, TATDN2, PAQR7, NFAM1, MTMR7, BTBD8, TMEM200A, FST, KCNJ11, ST3GAL4, AMOT, UMPS, WTIP, ENOX1, FBXO16, FAM151B, EPHA2, SGSM1, HYAL1, RPS10-NUDT3, GINS1, PPP1R3B, UTP15, MAPK13, TRIM9, ETV6, KCNJ3, HLCS, ZNF614, TENM4, PLD5, SDC4, FLNA, FAM110D, POU5F1B, ATP7A, ZNF780A, TRIM67, ITPR3, CDC6, CSPG5, CMTM4, PLEKHA2, MAST3, PLXND1, GAL, DGKK, FGFRL1, ADGRG2, VCPIP1, GABPB2, SOX11, N4BP3, ONECUT1, GXYLT1, FGD3, AFG3L2, ATP8B3, ANXA1, NSMF, MYOCD, C3orf70, GJA9, GTSE1, FNIP1, SLC9A2, TMEM123, HYCC2, THBS1, RASD2, PHACTR1, PTPN3, ZNF862, TBX3, SKA1, SVOPL, LCP1, HOMER2, RAD18, COL16A1, PABPC5, CHST15, UACA, LIPT2, NAT16, TK1, PLP1, PTPRR, IGF1R, ZNF317, THBS2, BRI3BP, QPCT, EVX1, PRIMA1, KMO, CALN1, CENATAC, SYT2, CDCA7L, SP6, POLH, BLM, VAV2, FRMPD4, FUT4, IRX5, TEK, GPD2, FAAH, FRMD6, USF3, SPINT1, SYNE3, EGLN3, MRE11, GPC3, S100A6, ZNF138, EOMES, COL5A2, RUNX1, RNF213, CEACAM19, PLBD2, USP31, LHX5, FOXP1, MOV10, CNKSR2, SLC15A4, E2F1, RAB21, IGF2, MNMIP1, CCNI2, WNK2, ZNF709, PEX11A, JAG1, IDE, POGLUT3, EFCAB14, MMAA, KCNJ4, PNPLA3, SRGAP1, GPR26, SPRED3, ZNF396, NDC80, TMEM200C, KLF5, MTSS1, GABRQ, ZNF283, PPP1R9A, RIMKLA, TMSB15B, CAND2, OSBPL1A, CES4A, ZFAND4, RGS22, UCP2, SHROOM3, B3GALT5, VPS13D, CD74, SNTB1, MYL9, NRIP3, ALDH4A1, RNMT, RMND5A, ZNF45, SLC60A2, CPXM2, ZFHX3, EPG5, TNRC6C, FBXL20, ADAMTS2, CYP2W1, APOL2, FAM53B, SCN3A, DNAH12, RNF150, TMEM47, HMGA2, ZNF225, CREBRF, NR5A2, NR4A2, ITGA9, FBN2, ALG10, CCND2, HEATR5A, KIF1A, MAP2K2, TSPEAR, SYT13, LPXN, ALDH1B1, LIPT1, BHLHE41, CCDC15, HIC1, FAT2, PYGM, NEXMIF, BRIP1, LETM1, ZSCAN30, UBE2QL1, CNN1, RAB9B, SULF1, EMID1, CCNI, PTPN6, NPTXR, PHKA2, LAMA1, HS3ST1, NDUFB4, C6orf132, GDNF, ZNF597, LRAT, ZBTB42, PTK6, SCN2A, NHSL1, KNL1, ANKRD44, TGFB1, PLCB2, NOL4L, MET, HOOK1, RPH3AL, KIF26B, TNS2, PCLAF, NALCN, GPR149, SLC1A2, CPNE8, SUSD5, LRRC58, TMEM267, ATAD2, WWC1, RGS7BP, CCSAP, VGLL3, OSTN, PORCN, SLC24A2, RIMS4, ZNF462, KCNK12, PCLO, ITPK1, LIPG, SCAI, PDGFA, THNSL1, LCLAT1, CPLANE1, AHI1, RNF169, KIF3B, FAM133A, ZCWPW1, PLD6, FBXO36, EXO1, C11orf87, CDH11, DGKD, PSMD10, COL9A3, PM20D2, ZNF765, CDHR2, COLEC12, SOX9, CLSTN2, VASN, PTPN14, PKP2, MYO5B, SETBP1, B3GALT1, ANLN, TMEM81, PTGFRN, SV2C, NPTX1, SENP1, VANGL1, IGSF1, C22orf42, C16orf46, LRRTM2, MYO10, RASEF, TFAP4, EPHA4, DENND11, PLEKHG4B, GPR19, MTF1, IGFBP2, NELL1, SDC3, STIL, INF2, TBC1D8, MIMS1, TMED8, RRM2, KSR2, APLNR, PDZRN4, TLE2, DNM3, TRANK1, KIRREL3, TRPC3, TMEM42, ECE1, SLC16A5, DSP, DNMT3A, CDH7, BRINP3, WRN, RBM43, NAA60, SLC30A3, F8, MBOAT1, RCAN2, PDE11A, ZMAT4, TLN2, IL27RA, LRP8, CAT, SHANK1, SPTB, ACAA2, MPZL3, BEND6, AURKA, SMKR1, RBM28, GLG1, RNF157, FBLIM1, KRT18, NCOR2, WNK3, MT-ND5, SLC25A10, SLC30A7, PAK6, F2RL2, TOP2A, SHFL, CENPF, BLOC1S3, ADRA2C, TAOK3, FPGT, COL9A2, PDGFRB, HECW2, CPNE5, CAST, HS3ST3B1, LRFN5, CPLX2, MICAL2, LGI3, AMOTL1, XK, ZNF280B, LARGE1, AOC3, TBC1D30, ZBTB41, CDS2, CACHD1, SRBD1, SEMA3E, CLDN6, SYAP1, TMOD1, XPR1, RBM19, GRIP2, ERCC6L2, ATP2B4, C7, KIAA0825, ZFP36L2, TRIB1, KCNQ2, NCOA4, KLHL28, CRYBG2, CARNS1, SLC7A14, FOXO1, ZC3H4, PRKCQ, PDLIM1, EPHX4, ICAM3, CFAP43, KIF6, MARVELD2, CFAP90, SLC4A3, GMPS, PCDHA5, WWOX, TRIL, LMO4, GNG13, WSCD1, PDGFB, VSIG10L, SEL1L3, HAPLN1, IDUA, HACL1, AIG1, SLC16A4, GAS2L2, ZBED6, PPARGC1B, INCENP, FAXC, HTR3B, ZNF620, ITGBL1, IFT70A, CDRT4, ERN2, YBX2, FGF22, DEPDC1B, SRPK1, SPRED1, CENPH, GNAL, FAM222A, UNC13C, FAM171B, OTP, CADPS2, RGS8, TBL1XR1, LPIN2, MSI2, ZNF121, PYGO1, EML5, ZNF630, SPRY3, CLTCL1, EPPK1, DNMT3B, GPR146, LDLRAD4, ZNF540, RTKN2, CNGB1, H2AC6, PCDH15, CTHRC1, CLIP4, NT5DC3, EPHB3, HENMT1, PRUNE2, PLCXD3, SLC6A17, ACOX3, LIFR, ZNF746, FOXO3B, POLE, NFXL1, KCNJ14, OLFML2A, LRP1B, ADAMTS3, UBE4A, GFOD1, SHROOM4, TMEM151B, KCNB1, CBX6, FSCN2, PALB2, DCLK1, DSTYK, SLC41A2, ASTN1, GADD45B, SPAG1, PIK3CB, ST8SIA1, HNRNPH2, IFITM2, PIEZO1, SMAD3, PIF1, PLA2G7, HOMER1, UBASH3B, LRRC7, ZNF264, GRM7, HSPG2, IDS, PHOSPHO2, CRTAC1, NAV3, QNG1, SERINC5, SEH1L, ZNF519, FSTL1, TRIM56, PCDHB7, METTL1, LIN7C, FAM90A1, RFPL2, MESP1, PYGL, REST, RBM41, C17orf67, ZBTB7A, ZNF804B, KIAA0513, DIS3L, BIVM-ERCC5, TENM2, LRRC73, KBTBD6, FBL, HIPK2, NEK6, SUSD1, ACTN1, SACS, PRPS1, SLCO2B1, PPM1E, C4orf50, TWSG1, SFRP1, C5AR1, NKAIN3, DLGAP2, FBXO28, EEA1, SMTNL1, ITGA5, BRCA2, SULF2, PLEKHA4, FITM2, PDZD8, NKX1-1, BACH1, L1TD1, RGL4, PHLPP2, AUNIP, GPR139, ANKRD1, CDH1, TMEM220, SLC12A5, RRP8, FANCI, SHC3, SOAT1, HK2, KIRREL1, KLHL11, IRF2BPL, FUT1, CACNA2D3, ZNF43, PLEKHG5, F7, PGAP1, NID1, IRAK3, KRT8, LYST, SLFN5, SGPP2, KLHL3, MMS22L, SYNDIG1L, RELN, TESMIN, SIX5, DHX57, ELOVL7, CDK6, FOXK1, PPM1H, INSYN2B, CDS1, SEZ6, ASCL5, ANO2, PTPRZ1, SLIT2, HOOK3, RET, CAVIN1, RARB, ARID5B, FILIP1, FUCA1, SPOCK1, SOX3, RPS6KA2, DDAH1, PUS7L, COL4A5, LIMCH1, LTBP4, DMD, ZNF385D, DIAPH3, GRM1, CACNA1E, FBXO41, NAPSA, KBTBD11, TRPC4, PACSIN1, TPX2, THG1L, IFNLR1, LRRC3, FIRRM, SCN2B, PDPR, MCTP1, GSAP, PON2, NUP155, RAVER2, ZNF648, SHANK2, MATN3, AIF1L, SDK2, KCNJ6, MECOM, DYRK3, AP1S2, TSSK4, IL13RA1, KIF24, PANX1, EHD4, CACNA1G, RAB40A, RUBCN, PARD6B, NR2F2, TUBA3D, TFAP2A, ADAMTS5, NECAB1, SOX21, RELL1, BMAL2, CNMD, PDE10A, CYFIP2, MYO1D, MDM2, RNASEL, HELB, ZNF555, PLCB1, IRF4, NACC2, FAM174B, ETNK2, SH3D19, ZNF792, ZFP69B, IFI16, TNK1, MINAR1, C1orf216, DCX, PAQR9, SERPINB9, LRATD1, FZD4, NIBAN1, PRSS23, STK32B, RDH10, CDHR5, POLR1A, CTNNA3, SAR1B, AK4, GRID1, H2AC8, RC3H1, RNF212, REV3L, KDELR2, ATP2B2, BHLHE22, HSD17B12, PCYT1B, YES1, STRA6, CSRP1, RSPO4, GSN, HTR5A, JARID2, GLB1L3, SLC30A4, GNL3L, CYB561, MYO1E, PAX2, RAB3IP, NLE1, ESRRG, SYT9, DUSP2, DKK3, PRTG, CISH, SERINC2, RORB, CHL1, CLCF1, ARSG, SLC14A2, RNF111, ARHGAP11A, KIF21B, SLC24A3, BARD1, EVX2, GPR176, FAM234B, COL11A1, TCEAL3, ARSD, C1QTNF4, C1S, SLC36A1, ADAMTS12, CPEB3, TIAM1, VSNL1, ENTPD7, RIMS3, CHD5, IMPA2, UBE2D4, SLC22A4, MYT1L, ELL, B4GALT6, FGF12, LGALS3BP, MX2, RPAP2, ILDR2, PER3, SAXO2, JAK2, GABRB3, GPT, PPP3CA, TMED7-TICAM2, PKDREJ, ZZEF1, ADORA2B, VWC2L, OXNAD1, GLI3, SDC1, SPATA20, TRIM17, GPR21, SLC1A6, MYORG, PDK3, JCAD, ZNF587B, EPB42, OSBPL3, PPL, ZNF658, CENPE, FOS, ZMIZ2, SLX4IP, TMC8, JMJD7, ACVR2B, NGEF, PHLDB2, SYCE2, OGDHL, ACSL6, PTBP2, NWD2, POLR3G, SLC8A1, NHS, NKX3-1, KIF18A, IGLON5, FBN3, RHOV, ST8SIA5, SYN3, IL6ST, PCDHA11, DYM, NEURL1, LHX1, LINGO3, CCDC102A, PDZD2, SORCS1, DNAJC18, ARHGAP36, CNNM1, AMPH, MTUS2, SERPINF1, DIPK2A, KIAA1549L, ARHGAP42, LIX1, GAREM1, DDC, GRIA2, CPNE9, MYH14, AGO1, TPGS2, B3GNT7, PKMYT1, CELF5, ARHGAP11B, MCAM, SCAMP5, CNTF, CTNNAL1, VILL, DDR2, GAN, NTN3, RPS6KA6, DACT2, SALL4, GDPGP1, ADGRL1, MIS18A, IGFBP5, CACNB4, SPATA25, ATAD5, GABRA1, L2HGDH, PIAS2, RBM12, SOHLH2, BRCA1, PTPN2, IL1RAPL1, STOML3, CDC42EP2, GRIN2B, TRPV3, ZBTB8B, SIK1, PHC3, WFDC2, ARK2C, ZNF90, IPMK, IQGAP3, DTX1, COLGALT2, SCML4, FAAP24, EPHA8, HS6ST3, ABHD5, ADCYAP1R1, OTULIN, ITGB5, ACTC1, PLXDC2, PEX10, TMTC3, CXADR, NRXN3, ACOX1, CDCA5, SMYD4, AP4B1, NIPSNAP3B, ZNF442, ULBP3, ABL2, LTBP1, GAS7, CLCN5, GPC4, NIPAL2, AK5, SEZ6L, FREM2, ANKH, SYDE2, BUB1B, HYLS1, SLC26A2, SLC6A11, TCF7L2, FOXC1, SIPA1L1, SLC16A11, RALGPS1, LNX2, ENTPD1, PRICKLE2, GNG12, C14orf93, ZNF141, PAIP2B, CRB2, MGA, ZNF684, AFF1, ARSB, SHISAL1, CLN8, KIAA1217, GNB5, CDH3, SLC22A5, CDH8, EIF2AK2, TUB, ADCY5, FAM163A, KCNK3, SMCHD1, STRN3, ZNF331, SLC2A10, ORC1, ZNF652, TMEM35B, TXLNG, CTSH, PPIP5K2, PLK1, AMER2, STC1, TKTL2, GARNL3, NUP62CL, CBX5, SELENBP1, SYT7, SLC7A8, FBXO27, MGAT4A, TMEM179, KCNQ4, STXBP4, FZD5, RBPMS2, ZNF649, RAP2C, SIAH3, FBXL18, ETV3, FZD2, UTRN, LANCL3, SLC13A3, TENT5A, NKD1, AP1S3, DUOX1, NUDT3, CACUL1, MAFA, NCAPH, TMEM139, PRKAR1B, USH2A, IRAK1, PLEKHM3, GCNA, SCG2, ANKRD50, ZNF484, SNAI3, FICD, MID2, XRCC2, PLCH1, DTNA, SAMD12, COL2A1, TRIP13, GRIA3, SGCD, GPR68, ADAMTS4, CSMD3, GLT1D1, GUCY1A2, SGO2, LTBP2, GSTM3, HROB, RILP, SYNM, ZIC3, RAP1GAP, NOS1, SNRPD1, ANKRD34B, FAM169A, BAG4, XYLB, HS3ST4, CACNA1C, AGL, PRKAR2A, MAL2, FUCA2, SLC35E2B, INSM2, LSM11, RASGRP2, ZNF417, ADNP, PTCHD1, SPIRE1, CYP2S1, GRIA1, ETV3L, SMARCD3, TUBE1, ABCC4, PPIL6, UBA5, STOX2, ABTB2, ZNF296, CAMK2B, MAP2, HPS1, PCGF5, BSN, ZNF850, PADI2, PEX1, ZNF287, CDT1, KIF14, STK35, PLEKHA1, FXYD2, SLC7A3, FLT1, ZNF81, VRTN, GREB1L, MAD2L1, USP3, ZBTB20, ZNF66, CPD, CCN1, ZNF397, TTC39B, MSX1, CCDC62, RTL9, DKK2, ZNF814, CPNE7, GOLGA3, TOR1AIP2, GABRA3, KHDRBS2, PHKA1, SHISA9, PCDH19, ZNF433, PBK, ZNF621, CXCL12, TUT7, CACNG8, RAB3C, GRPR, FZD10, ALG13, FGF14, NR3C2, COL5A1, CCDC18, COL18A1, FAM217B, TMEM229B, ABCC8, ZNF724, RRAGD, FDXACB1, DCHS2, LRIG2, CDHR1, ARL4C, METTL8, MELTF, ZNF732, RAPGEF4, IGFBP4, RGN, TET3, ESPL1, SEMA3B, FABP6, DENND4A, SPPL2A, PRRG3, KCNC3, PCDHAC2, FEM1C, KCNK5, MELK, HIVEP2, PWWP3B, DIO3, KLF8, NIBAN3, PCDH11X, SAMD15, CCDC3, CD99, COL3A1, LIMD1, DSG2, KLLN, PODXL, PTPRB, H2AJ, BHLHE23, SLC9A7, WSB2, STK17B, CCNT1, BPTF, CNTNAP2, PLXDC1, FAM162B, GRM5, LACC1, ZNF256, MOB3B, PIMREG, HEY1, ABLIM3, DEPP1, ADCY7, AHNAK2, TG, SALL1, CEP192, TOP1MT, QTMAN, OPLAH, SLC6A1, HSD17B14, NOCT, GALK2, SLC8A3, CIT, BROX, EEIG1, RFX7, ZNF260, TAC1, ROR1, CDKL5, CCDC88C, MECP2, MIEF2, SAYSD1, RBFOX1, MAOA, DNMBP, FOXM1, EIF4EBP2, C15orf62, IQGAP2, ZNF689, CA10, ADCY2, TP53, MEI4, PAG1, LRRN2, SLC25A13, ANKRD12, CELSR1, FKBP11, CCDC125, UGGT1, LHX2, PFKP, ARID2, YOD1, TLE6, FABP7, ZNF625, CCNB2, SLC16A14, ATP13A4, SLC30A10, NEGR1, CCNF, ADD2, LHFPL2, SHISA7, ABLIM1, PACRG, ANKRD24, LPP, XYLT1, LRIG3, CEP170B, SMO, NXT2, ADGRA2, GPR83, KLHDC8A, CELF2, YAP1, ZNF836, PRKACB, ZBED1, TPST2, TRIM25, PCDH10, P4HA2, TAPBP, ERN1, SPTBN5, WNT4, HMBOX1, TNKS, DHFR2, CDC42BPG, WIPF3, ACER2, ADRA1A, SRRM4, ZNF33A, STON2, PPP2R5A, NPM3, SIM1, ANO3, H6PD, GRIK4, PFKFB1, SYT12, GRID2, MTCL2, ARHGAP8, CRHR2, HMMR, ZKSCAN2, NUSAP1, MCHR1, FGFR4, APOBEC3C, LCOR, RUMY4, PATJ, ELK4, SLC20A1, NFKB1, FAM131C, GPR137B, MYO5A, EIF5B, CPVL, ZNF518A, HAP1, LHFPL3, SMAD7, SKA3, ZNF486, PCDH18, FRY, ASXL3, ME3, E2F7, IGFBP3, IRGQ, NEB, OVGP1, CCN2, ANOS1, RFX2, WDHD1, SKIL, PIGV, ZNF70, TBR1, COCH, CTSO, CYP7B1, RBBP7, C11orf42, CASZ1, MGLL, TRPV1, POLQ, OTUD3, MCM8, RPP25, ZNF543, NEMP1, NPR1, LRRC4C, AKAP5, UHRF1, VPS8, LRBA, SHISA2, PARVA, P2RX5, CHDH, CLOCK, ZNF79, TLCD3A, RIMS1, GPATCH2L, MME, COL4A1, KDR, PELI3, BMP2, MERTK, ANXA3, POLA1, MAVS, PRXL2C, CNKSR3, TBC1D10C, ADCY8, SNX30, SFRP2, SPINT2, ALG14, ZNF699, CEP120, AFAP1L2, ERCC4, FBLN1, N4BP2L1, TICRR, ADGRG5, CMTR2, MTUS1, CAMK2A, NAPEPLD, KCNK10, NID2, NSD2, TMEM263, GDAP2, ASPM, CD99L2, HCRTR2, SMCR8, APOOL, PIGX, GALNT9, ETV4, LPAR1, TLCD4, NCEH1, KIAA1328, PRDM14, KCNK4, EPS8L2, ESPNL, GABRA2, CAMK1D, ZNF34, EPHA7, KLHL15, BLTP1, CREG2, LMTK1, FAM86B2, CACNG2, KIF2C, RREB1, LRRC8B, NBPF10, HPS3, CYB5R2, MCUB, CD83, ZNF843, CDH4, GABRB2, NOTCH2, PCDHGA4, TNFAIP3, SLC2A13, KCNQ5, KPNA6, PDYN, VGF, SACK1G, DNAJC16, SPECC1, OLFM3, ZNF536, STOX1, DUSP15, TSC22D3, FBXL22, RAB12, INPP4A, KIF4A, LRRC32, CALY, MYO5C, ZNF398, ZFP2, INAVA, PCDH7, ABCG4, TNFRSF8, EGR1
